Source: Rummagene, which extracts columns of genes from supplementary tables. Genes are given as human symbols even where the study used another organism, and not in the table's order.

Genes (8): ADAP1, TNF, TIRAP, KRAS, CD86, LTA, CD40, CD80
Column: 41467_2022_28772_MOESM8_ESM.xlsx-Fig_1e-Unnamed_0

Genes (1229): PDHA1, HNRNPC, PARP9, LRRFIP2, TBC1D10C, EIF5B, ERH, PRPS1, ME2, RPL8, UMPS, DNPEP, ARF6, DYNLL1, S100A4, PSMD3, SARS2, SH3BP1, ADAP1, CFL1, EIF2S2, EEF1A1, WDR77, PRKAR2A, LDHB, RPL31, ACAT1, TMOD3, POTEI, MCCC1, DNAJB1, RBBP4, HSPD1, NCKIPSD, GBP1, THEMIS2, DDX6, GAR1, SBF1, GANAB, CHMP4B, LSP1, HNRNPA1, CDSN, TRIM22, SLC25A1, CAT, HNRNPF, ABI1, HUWE1, ACTN4, ARHGAP25, MRE11, EPRS1, USP14, APRT, RPL27, RBPJ, RAP1A, MCM5, AGK, RPL9, VAV1, DEK, TWF1, TTLL12, HNRNPA2B1, UBE2L3, LMNB2, NUP214, TF, RPS4Y1, CNBP, NFATC2, NUP133, RUVBL1, CAPNS1, MYL6, RO60, TUBB4A, EWSR1, DLD, KPLCE, VDAC1, NFKB1, GIMAP4, FYN, INF2, SKIC3, SF3A1, DDB1, TARS1, STAT4, PPP2R1A, CANX, SRP72, NPEPPS, ARCN1, RPS28, RPL10A, PTPN7, GTF2I, PBXIP1, SLC2A1, RPLP0, BDH1, RPL6, RPS15, ENO1, CPNE3, CCT2, ARHGAP30, RPL21, PDCD4, MATR3, CNP, NAT10, IPO7, RGS19, IQGAP2, GIMAP8, GIMAP1-GIMAP5, CMPK1, NME1, MTMR1, CD4, TMEM43, IFITM2, FAM120A, H2BC18, KIF2A, ACLY, CLIC1, FAU, UPP1, CD38, SNRPD3, SF3B1, RUNX1, SAP18, HSP90AA1, MYADM, ZC3H15, WASF2, SOS1, GLIPR2, RPS13, RPL37A, PRDX5, SRPRB, CALCOCO2, TRA2A, NDUFAF4, PSMD7, ATP5F1A, SRP68, RPL3, SUN2, CHD4, RPN1, EIF3D, PPP1CB, TSN, AFG2A, H1-3, RPA2, DCK, TLN1, SETD1B, UBXN1, MOGS, NUP85, BACC1, PDLIM2, DPYSL2, PSMA3, CRLF3, PSMC1, PHF20, DDX21, CYTH1, PTK2B, ILF3, FGB, SSRP1, AARS1, LPXN, SNRPD1, MYH10, TRIM26, NUP210, TEKT1, NPM1, PSMC4, BST2, TUBA4A, EEF1G, HMGCL, PFKP, SSR4, ARL1, STRN, GSTP1, HADHB, TAF15, TRPV3, MYL6B, SAR1B, PPP2R2A, AASDHPPT, GATAD2A, PRMT5, TBCA, MYO1G, RPL14, RUNX3, MYO5A, PURA, MAPK3, PRPSAP2, ACTR1B, SLC16A3, CYRIB, IKZF1, SPTAN1, LGALS1, CORO1C, PDP1, DCD, PHKA2, AHSG, XPO7, HCFC1, HSPA9, ARFGEF2, PDK1, PSMD14, EIF2AK2, BLMH, NHP2, RPN2, RPS23, RNMT, CAD, DSG1, SCAMP2, TSLIG3B, FN3KRP, DIAPH1, OAS2, ZNF300, ZAP70, SMCHD1, RBM18, RPS5, RAB14, FRYL, CAPZB, TIMM44, FGD3, CARHSP1, APOA1, THOC2, TRIM25, MCTS1, PSIP1, ELMO1, EEF1D, ANKRD13A, PHF6, CYTIP, RPS8, HDHD2, IMMT, PRMT1, ADH5, CAPZA1, PSMD4, UBTF, HNRNPR, CASP1, IPO5, TUBA1A, FLOT1, PRKCH, THOC5, HLA-A, THBS1, SAFB2, H2BC21, RAP1B, KARS1, MAP4K1, SYNM, USP5, UNC13D, CAPN1, IDH3G, SCRIB, SRSF9, DBNL, CDC42, EMD, PCK2, MTCH2, AHNAK, OSTF1, GRN, EIF3I, PRDX3, HNRNPK, FLNA, PABPC4, DNAJB4, CD55, SFPQ, GRAP2, PDIA3, TFAM, SNRNP40, PML, TRAP1, SNRPG, DDX18, RPSA, PDCD6IP, RPS11, CCT4, EFR3A, THRAP3, CHCHD3, VTN, PPP1R12B, EFTUD2, PHGDH, CCT3, PRPF31, KHSRP, DRG1, SPTBN2, EIF3B, COTL1, PRKDC, STRAP, SDHA, CCT7, PIP4K2A, ABCF1, HP1BP3, NOP56, EIF5A, RANBP2, SERPINA1, CAPG, LASP1, PSD4, ROCK1, RPS27L, COPS4, MDH2, EML4, FERMT3, DHX9, LARS1, RAP1GDS1, EVL, NAMPT, BUB1B, STAT1, ADSL, JAK3, H2AC6, EIF3M, FARSA, SEPTIN7, KPNA3, THYN1, DYNC1H1, PCBP3, SMU1, CCT6A, PSMD8, GSTM4, ATP5PD, TCOF1, CDK11A, PIK3C2G, DLAT, SERBP1, G6PD, GSTO1, TOR1AIP1, TAP2, SSH1, ALDOA, MYO1F, TRAF3IP3, PSMA6, PLG, PTPN6, TECR, SNU13, MCM7, CD6, SF1, EIF4A1, GBP5, MAP4, TRADD, SSR1, LGALS8, PSMC6, ACO2, GIMAP1, CALR, PIK3CD, MCM3, HSPH1, GIT2, EFHD2, ANKRD35, MACF1, NUP107, TES, GIMAP7, TPM1, P4HB, RECQL, RPL18A, PSMD12, TUBB4B, NOSIP, TRAF1, DNAJA1, CPSF2, STK24, PSMC5, RPLP1, HNRNPA0, VPS26B, LRRC47, HNRNPD, CAMK2G, DAZAP1, RBM4, GALK1, HDAC1, RPL34, CKAP5, MPRIP, GSDMD, BABAM2, EFHD1, TAOK3, CCT5, SFXN3, NDUFA10, CCAR1, ALDOC, ATIC, H2AC21, PRKACB, FAM162A, COPA, NEK9, C1QBP, ACIN1, RAC2, KIFC3, HRNR, SMAD9, FRY, RCC2, RRAS2, RPL13A, INPP4A, PSMC3, CSE1L, XRCC6, ESYT2, RPL35, ATP1A1, MYO3B, SFXN1, AZGP1, RASAL3, PCNA, CDKN2AIP, EIF6, PPIA, NSUN2, MPHOSPH8, PARP4, RPL15, HLA-C, HYOU1, LSM14A, YLPM1, SNTB1, ATP2A3, GAPDH, SND1, PIK3R1, C3, ACTN1, UBAP2L, PPP1CC, SEC24C, NUP205, SSBP1, CAND1, SPTBN1, PAFAH1B2, MYH11, RPL36, AP1M1, TAGLN2, CPOX, SIPA1, OSBPL8, THOC6, RIF1, PHACTR1, PTPN1, AP2B1, NCKAP1L, PSMD1, MSN, PPP1R12A, PKM, SEPTIN6, IK, ACTR1A, RPS19, PTPN22, MAT2B, PSMA4, PSMD6, A1BG, DSC1, COPB2, SKP1, DDX27, AP1G2, NUCLEOLIN, GARS1, RPS9, HPRT1, TGM3, KIF5B, NCCRP1, NUDT21, DDX19B, HNRNPAB, FBXW11, BRCC3, DDX24, SF3B3, ARG1, IPO4, TADA2B, ABHD14B, KHDRBS1, RPS27, LIMD2, CASP6, RUVBL2, GMFG, RPL38, DNM2, LANCL1, DDX17, MAPK1, PAG1, GSR, UPF1, HNRNPH2, NUBP2, KPNB1, RBMX, UVRAG, LMNA, MITF, ESYT1, CAPN2, FLG2, EEF2, ETFA, DARS1, RCSD1, STAT3, RPL7, AIFM1, NUP155, JUP, SEC23A, MNMIP1, SLC25A6, LYZ, ISG15, PRKACA, MYO9B, HNRNPM, IFI16, PRDX2, MYO1B, ACOT7, SSB, LRRFIP1, RPL17, CORO7, RPL23A, SUCLG2, ADD3, NEK7, RELA, SMARCC2, KCNAB2, COPG1, YWHAH, RNF213, ANXA1, DOCK8, HNRNPL, GSTK1, DDX3X, STT3A, ACTBL2, ALB, UNC45A, TXN, LRCH1, RPL23, LRBA, RPLP2, NUP160, U2AF2, FUS, SERPINF1, SYNCRIP, SERPINB4, RPL35A, PPP1CA, CALML5, CD44, SBSN, ACAP1, PSMD5, FNBP1, MYO1E, TUFM, S100A9, RBMXL1, AHCY, DOK2, PPP1R10, RHOA, NOP58, RPS29, UBA1, DECR1, CRIP1, OPA1, SF3B2, FLOT2, STOML2, ARHGEF2, LGALS3, ARHGEF11, RAN, DCXR, WDR3, PSMA1, PSMA5, FABP5, PRNP, PDK3, IDH3A, BUB3, PFKL, TMPO, ASPM, ITPKB, RPL22, RPS20, DEF6, CCT6B, HLA-E, HIRA, PARP1, PRKCA, SIRPG, ACADSB, RHOG, FKBP8, HNRNPA3, FMR1, DCTN1, RAB7A, HAL, S100A8, SUPT16H, FLNB, SERPINB3, ATP5PB, MACROH2A1, TSG101, USO1, SERPINB12, GCDH, IARS1, RPL30, LTF, DPP4, EDC4, STIP1, SP100, GC, PSTPIP1, TRA2B, NONO, HNRNPUL1, RPS12, PLEC, PRDX6, RPL32, CNN2, EIF3CL, IDH2, CD59, SNRPE, PPP1R18, PRKRA, SRP54, LMO7, SVIL, DOCK2, MCM4, CTBP1, IQGAP1, GART, THEMIS, APOBEC3G, RPL27A, TUBB6, ATP5F1B, RBBP7, CSRP1, RPL5, LRCH3, TRIM56, MCCC2, NUP62, DDX60, ATAD3B, SEC31A, PPP6C, INPP5D, EIF3A, ABCE1, PAFAH1B1, RPL11, PSMB3, GNB1, LONP1, YWHAE, GSDMA, DNAJC9, ACADS, FLII, SKAP1, POLDIP3, MTA2, MAP2K3, SF3B4, TRIM21, HSP90AB1, NUMA1, RNH1, PCBP1, XRN2, EIF2S3, NAP1L4, DCAF7, SAMM50, DDX3Y, ARAP1, LCP1, DDX1, HSPA1B, SNRPB, MCM2, SUB1, EHD1, HSP90B1, RANGAP1, COPS2, CSK, IMPDH2, SMC3, RPL12, MIF, TRPM4, HSPA8, RAB8A, MSH2, STK17B, AIMP1, TOP2B, CRKL, SERPINA7, SEC13, GMIP, CAPZA2, RPS27A, CYFIP2, MMP25, CREB1, LRPPRC, YWHAQ, UQCRC2, YARS1, TPI1, LRCH4, CPSF1, MYBBP1A, H1-2, XRCC5, LIMA1, SERPINB9, SAFB, ZNF384, XPOT, ARRB2, HNRNPH1, CLTC, MRPS27, EXOC3, TNPO1, RPL24, MICOS13, RPS18, TAPBP, ATP5MK, MPG, EXOC4, BAG2, PCBP2, CSTA, GNAS, MAP2K1, SAMHD1, HNRNPU, DDX39A, RASA3, CHMP2A, MCM6, DDOST, RHOT2, TPP1, POTEJ, ELAVL1, ANXA2, LUZP1, FLG, LDHA, BZW1, ACP1, RPS10, ATP5PO, MAPT, UCHL5, IKZF3, RPS6, MTX2, MYO1C, ANP32E, YWHAB, UGGT1, PIP, ACADVL, RPS25, SLFN5, SRSF3, TUBA1C, APOBEC3C, BTN3A2, LSM3, UBE2I, CD2AP, EIF4A2, CASK, AHCYL1, PSMD2, CS, PFKM, FARSB, NUP93, ANKRD44, OXSR1, GPX4, DHX15, EIF3F, PTPRB, STK10, SURF4, PSME1, HADHA, MBNL1, LMNB1, DDX39B, VDAC3, SRSF1, RBM25, PSPC1, SRSF7, HLA-B, SRP14, IL16, RPL36AL, RPRD1B, COPB1, TWF2, USP9X, ARHGEF6, PPP6R1, DOCK11, GSPT1, RARS1, NSF, LRRC15, MT-CO2, PSMC2, TGM1, A2M, ILF2, SNX20, NFKB2, DPM1, OAS3, RPL29, EHD4, MYO18A, ALYREF, SERPINB1, CPSF6, ATAD3A, TBP, METAP1, DLST, AKAP13, PSMD11, CSNK2A1, NDUFS1, PRPF19, DAPK3, EZR, TMOD2, ITIH3, GZMA, AFG3L2, OPTN, HSD17B10, OLA1, MYO1D, GNB2, GPX1, ITIH2, RPL10, ARHGAP4, ISG20, TAP1, UBLCP1, VDAC2, ARF3, CNOT1, BCL11B, H2AC20, RAE1, YBX1, DKC1, HERC6, ALDH9A1, SH3KBP1, PTBP3, RPS14, ADD2, POTEF, PTBP1, VASP, PRDX1, SERPINC1, H1-4, VPS35, FASN, PSME2, PITHD1, XRN1, DNAJA2, APBB1IP, SLC25A3, TUBB, CAMK4, HBD, ASAH1, PRPF6, MARK2, GNAI3, GNG2, ZW10, CORO1A, SART3, FBL, ADD1, GPI, DENND1C, RAB5C, LMAN1, PSMA7, EIF4A3, ATP5MF-PTCD1, PGAM5, VAPA, ARHGDIB, ANO7, CAP1, GRB2, ARHGAP9, NT5E, PGK1, RPS2, PHB1, ATP6V1B2, HMGB1, MX2, MYH9, BAG6, HSPA5, RPS3A, DOCK10, SEPTIN1, STK4, VCP, LARP1, OTUB1, RBM39, YWHAZ, WDR11, SMAP2, HSPB1, WDR82, AKR1A1, AIP, ZC3HAV1, DDX41, FLNC, PABPN1, PHB2, SLC25A11, MYO6, PAICS, DCPS, CAMK2D, RPS16, RPL28, HCLS1, OSTC, AP3B1, H1-10, AIMP2, AP1B1, IDH3B, ANXA6, RPS4X, S100A7, FIP1L1, VIM, NXF1, SYTL5, RPA1, PCMT1, RPL19, CCDC69, TRIM28, PLEKHA2, PRPSAP1, RPL18, NRBP1, EIF1AX, MAGOH, EIF2S1, SH3BGRL3, SASH3, RAB8B, RPS6KA3, TKT, TCP1, KPRP, KRR1, CCT8, PABPC1, PPIB, LIME1, ANKRD26, CSNK1A1, SUCLG1, TARDBP, SNRPD2, PPP2CA, USP7, SLC25A5, BANF1, PSMD13, CORO2A, UBA6, PCDH9, SMC1A, GPSM3, SERPINB6, RALY, SRRM1, TPM3, H1-5, SRM, DSP, NUP88, DDX5, YWHAG, CD48, RPL7A, AP2A1, NUP98, HSPA4, MIDEAS, OGDH, STK38, FMNL1, CSTB, RANBP1, ACOT9, RPL4, RAB11A, FKBP5, S100A10, PAK2, PRPF8, BBS1, ARF4, DPRX, MECP2, CDKL3, ITGB7, WDR1, ATM, SNRPA1, MVP, PFN1, SH2D1A, H2AZ2, AAK1, RPS24, SDHB, GNAI2, SF3A3, SLC25A12, PDS5A, CHIC2, DTX3L, HMGB2, LCP2, CBFB, NUP35, SKIC2, UPF2, ACADM, EIF3E, EIF3L, ATP5F1C, MYL12A, RPS15A, DBN1, RPL13, HNRNPH3, IGLL5, ANXA11, PRKAR1A, NARS1, TPM4, PA2G4, MAGT1, RAB10, EML3, ADAR, WARS1, PARP14, SNW1, UFL1, CDC37, SYNE2, ATP6V1A, RPS3, GBP2, RAB1A, SIPA1L1, MTHFD1, PTGES3, VPS4B, PDHB, NUP54, LCK, RPS7, DSC3, STAT5B, PRKD2, CMAS, KGD4, SIT1, SNRNP200, RFTN1, USP47, SEPTIN9, NDUFS3, GRAP, XPO1, COPS8, DGKA, LIMCH1, PPP1R12C, NACA
Column: 41467_2022_28772_MOESM8_ESM.xlsx-Fig_4c-Unnamed_0

Genes (386): GTPBP4, NUCLEOLIN, RSL24D1, SERPINE2, NPTX1, PPAN, TSR1, SERTAD1, SRSF6, CBLB, PAK1IP1, GRPEL1, STARD4, IRF1, NIP7, MYC, TIMM8A, CIAO2B, GNG5, SERPINB9, TUBA1C, RNF19A, RRP1, POMP, HNRNPDL, RRP15, FAM107B, RILPL2, DNTTIP2, STRAP, FASLG, NIFK, WDR43, COX17, NFATC1, MAT2A, CSF1, KLF10, LRRFIP1, IRF8, CFLAR, SRSF2, CD69, HSPE1, NFIL3, H3-3B, LDHA, BACH1, ICOS, C1QBP, RELB, GBP5, ANXA1, RHOG, FOSL2, TIMM8B, PRDX1, TARS1, ALYREF, SLC7A1, IARS1, DDX21, SAT1, PFDN2, SNRPG, SNRPE, SDCBP, FYN, PRMT1, EIF5A, TGFBR2, GNL3, LYST, HMGCS1, PNO1, GABPB1, UFM1, HIF1A, RAB11FIP1, CCT3, DDX3X, EIF1AX, CD40LG, BTG1, NAMPT, HAPLN3, IFRD2, HAX1, RAN, CCND2, PTPN22, NDUFV2, ISG20, TOMM40, RGCC, TNF, RANBP1, GFI1, MRTO4, DESI1, CCDC71L, ADGRE5, TFRC, CD55, SFPQ, MIF, ZNF593, CXCR4, NFKB2, IL21R, RBM3, LYAR, YES1, SRSF10, SGK1, CD44, BRIX1, HMGA1, TNFRSF4, METRNL, SLC1A5, AMD1, NHP2, KDM6B, PTPRE, TAF9, GBP1, GADD45B, NR4A1, EIF5B, GADD45A, PKIA, PHF6, IL2RB, GZMB, FAM241A, SIAH2, GADD45G, ABCF1, SNU13, PAICS, SRSF7, VMP1, PRDM1, TRAF4, PPTC7, SPAG9, ASNS, WARS1, IER3, TUBB4B, HIVEP3, TAP1, BUD23, PIM3, PUM3, DUSP6, TMEM70, NCOA3, SEC61G, ATXN1, MAP3K8, NINJ1, AHR, NOP16, NME1, SRA1, CHCHD2, JARID2, RAB8B, NCOA7, IL2RA, STAT3, REL, SEMA7A, KPNA2, AGFG1, EIF4A1, BATF, EZR, JUNB, TRIM69, FOXP1, MTHFD2, SQSTM1, PELI1, ARF4, TNFAIP3, GPATCH4, CD82, DNAJA1, NXT1, ACTB, TYMP, RIOK1, EGR1, SLA, DCUN1D5, SELL, BCL2A1, TNFSF14, HSPA5, CD200, ZFP36L1, RRAD, MRPL32, TNFSF8, SNX9, GSPT1, CLEC2D, NOLC1, BICDL1, HNRNPAB, USP12, ZNF267, SLIRP, RPL22L1, EGR3, NFKBIA, HSP90AA1, PNPT1, CCT5, NOP56, DCTPP1, ELOC, SRSF3, TIMM10, POU2F2, HNRNPF, EIF4A3, POLR1F, NOP58, PMAIP1, EMP3, LTBP4, CYCS, ATP1B3, CCL5, CCT2, RBPJ, TRAF1, HNRNPH1, SPRY1, FUBP1, PGAM1, FRMD4B, MAP2K3, PKM, RRP7A, HSPD1, TESPA1, SRP19, DUSP2, TNFSF10, DKC1, DDX18, AGO2, ID2, EIF1, DNAJC2, EEF1E1, CD274, RBM8A, NFAT5, CLDND1, EVI5, NDFIP2, SNRPB, BZW2, SRGN, SUB1, CREM, CHSY1, NR4A3, PRNP, DDX5, BAZ1A, SFXN1, SH2D2A, TNFRSF18, BACH2, CCDC59, SLC3A2, GBP4, HSPA9, SAMSN1, PTPN6, EBNA1BP2, TBC1D4, RRS1, EVI2A, SDC4, BCL2L11, EIF3J, PRKCA, IFIT3, SRSF5, MAGOH, OTUD4, CEBPZ, TOMM5, TNFRSF1B, TXNRD1, ETF1, DUSP5, SYNCRIP, LRRC8B, TXN, NDFIP1, HSP90AB1, VSIR, RPF2, VASP, NFKBIZ, ILF2, HSPA8, HSP90B1, ABCE1, LTA, TBX21, SERBP1, CYSLTR1, ODC1, GBP2, IRF4, TANK, SRM, SLC7A5, BZW1, POLR2K, PHLDA1, POLR2L, EIF2S1, CD2, UTP6, NFKB1, COPRS, DUSP4, NR4A2, NFKBID, ARAP2, IL23A, HSPH1, IFNGR2, SOCS1, FABP5, RGS1, NPM1, SMG1, TNFRSF9, NOL7, NOP10, SNRPF, BTG3, GPR183, EIF5, PMM2, DDX39A, MRPL14, TGIF1, CD83, CD109, TPM4, SOCS3, ESF1, PPP1R15A, RIPK2, ARID5B, ADAM17, PPA1, TNFAIP8, GPR171, TOP1, SLAMF1, SEC61B, KLF6, EGR2, RGS16, IL7R, UBE2S, SNRPD1, LMNA, BIRC3, IL4R, YWHAQ, HNRNPU
Column: 41467_2022_28772_MOESM8_ESM.xlsx-Fig_5e-Unnamed_0

Genes (20): ESR1, STAT1, EWSR1, NFKB1, CEBPB, FOS, BRCA1, NFKBIA, MAX, RELA, REL, STAT4, MYC, HDAC1, ZNF382, SP1, BCL6, TP53, EGR1, JUN
Column: 41467_2022_28772_MOESM8_ESM.xlsx-Fig_5h-TFs

Paper: PMC8888757 (part 2 of 2)
